Paper: PMC8706102
Gene lists read by software from the paper's tables and supplementary files (Rummagene). Names were converted to human gene symbols, whatever the organism studied; row order is not kept.

Column: ijms-22-13311.nxml--Cytokine
Genes (11): CCL2 CSF1 IL10 IL13 IL15 IL18 IL1B IL2 IL27 IL4 IL6
